Paper: PMC12428906
Source: Rummagene, which extracts columns of genes from supplementary tables. Genes are given as human symbols even where the study used another organism, and not in the table's order.

Column: ijms-26-08482.nxml-Table_3-Target_Gene
Genes (6): GAPDH, SPARC, COL1A1, IBSP, FN1, ALPL
